Paper: PMC11222841
Gene lists read by software from the paper's tables and supplementary files (Rummagene). Names were converted to human gene symbols, whatever the organism studied; row order is not kept.

Column: ab-23-0503.nxml-Table_2-Items_DM_basis
Genes (6): DMPK, CFTR, NRG1, TRDN, SGCA, CP
